Paper: PMC12510406
Gene lists read by software from the paper's tables and supplementary files (Rummagene). Names were converted to human gene symbols, whatever the organism studied; row order is not kept.

Column: grass_sup_bbaf497.pdf-3-Gene
Genes (29): F13A1, IKZF3, B2M, ADIPOQ, PTGDS, CDH2, CD44, CCL19, OGN, IFI6, CPB1, FABP4, ECM1, ADH1B, C3, SPOP, LYVE1, PLTP, NR2F1, DCAF7, NRAS, GPX3, C1R, PVALB, RNASE1, SCGB2A2, PLIN4, S100A10, CEACAM6

Column: grass_sup_bbaf497.pdf-4-Gene
Genes (22): KRT7, CXCL12, TACSTD2, DSP, IL7R, EPCAM, CCDC80, KRT14, CEACAM6, CD3E, FOXA1, POSTN, CXCR4, MMP2, NCOR2, CD9, FASN, PTPRC, GATA3, SERPINA3, SCD, LUM
